Gene lists read by software from the paper's tables and supplementary files (Rummagene). Names were converted to human gene symbols, whatever the organism studied; row order is not kept.

Genes (21): ALDH16A1, CACNA1B, CACNA1D, CACNA2D2, CACNA2D3, CACNB3, CAMK2A, CAMKK1, CYRIB, GRIN2A, GRIN3B, GRM4, GRM5, GRM8, NRXN1, PIK3CD, PRKACB, RARA, RXRA, SOS1, WNT6
Column: Supplemental_Table_S6.xlsx-Supplemental_Table_S6-Unnamed_7

Genes (13): ALDH1A3, CACNG6, CTNNB1, DBT, DVL3, IL21, NLGN1, NRXN1, PCCA, RAI1, RARA, RXRA, WNT9A
Column: Supplemental_Table_S6.xlsx-Supplemental_Table_S6-Unnamed_8

Genes (43): AKAP12, ARHGAP12, ARHGAP20, ARHGAP22, ARHGAP24, ARHGAP26, ARHGAP27, ARHGAP29, ARHGAP33, ARHGAP4, ARHGEF3, ARHGEF6, CUL3, CYRIB, DIAPH2, DOCK1, DOCK3, DOCK4, DOCK9, ITSN2, KALRN, LCK, MPP7, MSI2, MYO6, PARD6B, PCDH7, PGRMC2, PICALM, PLXNA1, PLXNB1, RALBP1, RALGAPA1, SOS1, SRC, STARD13, TEX2, TFRC, TIAM1, TJP2, TPM3, VAV2, VAV3
Column: Supplemental_Table_S6.xlsx-Supplemental_Table_S6-Unnamed_9

Genes (24): ABI1, ARHGAP20, ARHGAP26, ARHGAP9, ARHGEF10L, ARHGEF18, CDC42EP1, CIT, DBN1, DBT, DIAPH3, DST, ITGB1, MCF2, MPP7, MYO9B, NCK2, PAK3, PGRMC2, PLD1, RASGRF2, RBBP6, SLC1A5, SRGAP1
Column: Supplemental_Table_S6.xlsx-Supplemental_Table_S6-Unnamed_10

Genes (17): CYRIB, DLG2, DLG4, DLGAP1, EPB41L1, EPB41L2, GRIN2A, GRM5, HOMER1, HOMER3, LIN7A, LRRTM4, NRXN1, NRXN2, SHANK1, SHANK2, SYT1
Column: Supplemental_Table_S6.xlsx-Supplemental_Table_S6-Unnamed_11

Genes (5): EPB41L1, NLGN1, NRXN1, NRXN2, SYT7
Column: Supplemental_Table_S6.xlsx-Supplemental_Table_S6-Unnamed_12

Genes (19): CACNA1B, CACNA1D, CACNA2D2, CACNA2D3, CACNB3, CYRIB, GABRR2, GLS, GNAL, GNAO1, GNB5, GRIN2A, GRIN3B, ITPR3, KCNJ3, NRXN1, NRXN2, PRKACB, SLC12A5
Column: Supplemental_Table_S6.xlsx-Supplemental_Table_S6-Unnamed_13

Genes (8): CACNA1H, CACNG6, GABRR2, GLS, GNB5, NLGN1, NRXN1, NRXN2
Column: Supplemental_Table_S6.xlsx-Supplemental_Table_S6-Unnamed_14

Genes (16): CDH2, CYRIB, ENAH, FYN, LCK, MYL7, NPHS1, NRXN1, NRXN2, PLXNA1, PRKACB, ROBO1, ROBO2, ROBO3, SRC, UNC5B
Column: Supplemental_Table_S6.xlsx-Supplemental_Table_S6-Unnamed_15

Genes (8): CTNNB1, MYO9B, NCK2, NRXN1, NRXN2, PAK3, SRGAP1, VEGFC
Column: Supplemental_Table_S6.xlsx-Supplemental_Table_S6-Unnamed_16

Genes (7): CYRIB, DLG1, DLG4, GRIN2A, LRFN2, PTPRD, PTPRS
Column: Supplemental_Table_S6.xlsx-Supplemental_Table_S6-Unnamed_17

Paper: PMC13534238
